Paper: PMC8235403
Source: Rummagene, which extracts columns of genes from supplementary tables. Genes are given as human symbols even where the study used another organism, and not in the table's order.

Column: life-11-00585.nxml--Ensembl_Protein
Caption: 10 were identified in Pair B (H2O2 vs. Treatment) (Figure 5, Table 3 and **Table 4**)  Differentially expressed proteins identified from Pair B (H2O2 vs. Treatment)HNRNPUKRT8HSPA8RPL24RPL14STMN1GLB1LKRT19CKBHSP90AA1
Genes (10): HNRNPU, KRT8, HSP90AA1, RPL24, CKB, GLB1L, HSPA8, KRT19, RPL14, STMN1
